Gene lists read by software from the paper's tables and supplementary files (Rummagene). Names were converted to human gene symbols, whatever the organism studied; row order is not kept.

Genes (105): ICAM1, PIK3R1, CPT1A, IGF1, ALDOA, NOS1, PTGS2, TSC2, NOS3, PRKAB1, NFKBIA, HDAC5, RPS6KB2, HMOX1, CD40, JAK2, MDM4, STAT2, TGFBR1, HDAC4, HDAC8, PIK3R5, CPT1B, STAT5B, HDAC9, HDAC10, EEF2, PRKAG1, AKT2, PDPK1, RPS6KB1, TLR4, TSC1, ELAVL1, PIK3CB, NOS1AP, LEP, MTOR, TYK2, CREB1, GFAP, ADIPOQ, SLC2A4, CAMKK2, EIF4EBP1, STRADA, JAK3, CAMKK1, BCHE, TNFAIP3, PIK3R3, CAB39L, TNF, NOS2, PRKAB2, AKT1S1, STAT5A, PRKAG3, CCL19, RELB, HDAC2, RPTOR, ACHE, PIK3CA, ALDOB, IRS1, ADRA1A, HDAC11, RHEB, LRP6, AKT3, EEF2K, STAT3, LRP2, PRKAA2, GPI, IL1B, PPARG, STAT1, STRADB, CCNA2, LBP, IGF1R, CPT1C, CX3CR1, PRKAA1, PPARGC1A, ALDOC, CXCL8, HDAC6, CCL21, PIK3CG, TP53, HDAC1, PFKP, JAK1, HDAC3, MAP3K7, LRP1B, STK11, CAB39, HDAC7, PRKAG2, PIM1, IRS4
Column: fncel-09-00294.nxml--Gene_name_Common_name
Caption: from animals with in vivo LPS exposure: 1884 ± 481 pg/ml vs. 406.14 ± 19**3**  Gene expression summary in naïve (one time exposure to LPS in vitro) and second hit (exposed once in vivo and second time in vitro) microgliaSLC2A4PPARGC1ACAMKK1CAMKK2ADIPOQADRA1APRKAA1PRKAA2PRKAB1PRKAB2PRKAG1PRKAG2PRKAG3TNFSF13B (BAFF)CAB39CAB39LACHEBCHECX3CR10.618ITGAM (CD11b)IL1BFBPALDOAALDOBALDOCPFKPGPIELAVL12.574CCNA2IRF9 (p48)PIM1EP300 (CBP)CREBBP (CBP)CISH (CIS)HDAC1HDAC10HDAC11HDAC2HDAC3HDAC4HDAC5HDAC6HDAC7HDAC8HDAC9CPT1ACPT1BCPT1CRPS6KB1RPS6KB2EIF4EBP1PPARG2EEF2EEF2KJAK1JAK2JAK3TYK2STAT1STAT2STAT3STAT5ASTAT5BIGF1IGF1RIRS1IRS4HMOX1NRF-2MAPK8 (JNK)MAPK9 (JNK)MAPK10 (JNK)MAPK12 (P38)MAPK13 (P38)MAPK14 (P38)LEPLRP1BLRP2LRP6ICAM-1CCL21CCL19RHEBAKT1S1MTORRPTORCXCL12 (SDF-1alpha)RELBNFKBNFKBIANFKB1 (p50)RELA (p65)PTGS2TNFIL8TNFAIP3NOS1NOS1APNOS2NOS3TP53MDM4PIK3CAPIK3CBPIK3CGPIK3R1PIK3R3PIK3R5PDPK1AKT2AKT3TSC1TSC2TGFBR1TGFβGFAPCD40IBA1 (AIF1)STK11STRADASTRADBMAP3K7TLR4LY96 (MD-2)LBPC-JUNC-FOS (FOS)CREB1ATF4 (creb TF)CEBPB (CEBP)

Paper: PMC4524165
